Paper: PMC4884994
Gene lists read by software from the paper's tables and supplementary files (Rummagene). Names were converted to human gene symbols, whatever the organism studied; row order is not kept.

Column: oncotarget-07-8310.nxml--Gene
Caption: A total of 1**4**  Variants of uncertain significance strongly suspected of being deleterious mutationsARL11ATMBRIP1FANCIMSH2PMS2RAD51DSLX4
Genes (10): ATM, BRCA1, BRCA2, BRIP1, FANCI, MSH2, MUTYH, RAD50, RAD51C, TP53

Column: oncotarget-07-8310.nxml--Gene_1
Caption: A total of 1**4**  Variants of uncertain significance strongly suspected of being deleterious mutationsARL11ATMBRIP1FANCIMSH2PMS2RAD51DSLX4
Genes (26): MAP3K1, MDM4, MLH1, MLH3, MRE11, MSH2, MSH3, MSH6, MUTYH, NBN, OGG1, PMS1, PMS2, PSMC3IP, PTEN, RAD50, RAD51, RAD51D, SMAD4, STK11, TP53, XPA, XPC, XRCC2, XRCC3, XRCC4

Column: oncotarget-07-8310.nxml--gene
Caption: A total of 1**4**  Variants of uncertain significance strongly suspected of being deleterious mutationsARL11ATMBRIP1FANCIMSH2PMS2RAD51DSLX4
Genes (8): ARL11, ATM, BRIP1, FANCI, MSH2, PMS2, RAD51D, SLX4
